Source: Rummagene, which extracts columns of genes from supplementary tables. Genes are given as human symbols even where the study used another organism, and not in the table's order.

Genes (82): DIXDC1 DNAAF11 AATF DAAM2 CYB5R4 NAA11 CAST SYF2 MARVELD2 NUSAP1 CLIC3 ATP5PB BAG3 PYGO2 TFAP2D KLC2 HMGN3 LRSAM1 P2RY11 CHTOP GSPT2 TBC1D22B RBM17 RAPGEF3 CMTM1 CDK16 KIAA0930 ZNF207 AMOTL2 ADAT1 ODF2 ABCB7 YPEL3 SERBP1 S100A10 CAB39L PAGE1 HMG20A ASXL1 ANKRD13C BAG5 JHY GTPBP4 SH2D2A CMSS1 ALDH7A1 C9orf43 ENKD1 DMTN ARFIP1 PRKCD EVI5L RAPGEF4 FSAF1 RXRG ARHGEF5 DHX58 TRPT1 RAD51AP1 PWWP2B PANK1 EXO1 CCDC89 FKBPL LUZP1 NOP16 AK4 SHC3 PIPOX PRR30 RASL12 BCL11A PAK4 AP4M1 TTC32 MOB1A PFN2 OAS1 PDGFB PDPK1 PLK1 RPS20
Column: 41467_2020_17175_MOESM3_ESM.xlsx-Figure_6C-Unnamed_3

Paper: PMC7363864
